Paper: PMC9896472
Source: Rummagene, which extracts columns of genes from supplementary tables. Genes are given as human symbols even where the study used another organism, and not in the table's order.

Column: supplemental_table_2-shared_rare_variants_patients_6_and_7_ddac225.xlsx-HI-DEPDC5_commun_variants-Unnamed_4
Caption: identify other rare shared variants with a plausible relationship to the siblings’ phenotype (see **Supplementary Material, Table S2**)  Click here for additional data file
Genes (101): PEX1, ITGA11, UMAD1, DMXL2, DYNC2H1, MBD6, KIF20A, FAM151A, DIAPH1, SHMT2, SCAF8, IGF2BP3, FRMD8, USHBP1, HRCT1, ZBTB32, PLA2G6, ASIP, TLE2, CARD18, APBB3, DHRS2, PSG5, NPR2, RECK, ZNRF3, CASTOR1, ITGA10, ZFHX3, BRD3, CASP12, ATL3, EPOR, ZNF219, RDH14, CLEC1A, SLC22A11, QTMAN, C9orf85, PPCS, DDX42, KATNB1, LGALS3BP, SLC2A4RG, TBL3, ADAMTS17, OR2T6, ANKHD1, KANK2, RNF207, ZNF292, SFI1, CLSTN3, FAM186A, SNCAIP, SORBS1, ENHO, AQP12A, KLHL30, AKT2, OGN, ATXN7, PLK3, SEC23B, IQUB, IQCC, YARS2, DEPDC5, ARAP3, NLRC5, ANKRD27, EDNRB, SHF, DOCK5, PRRC2B, HACL2, NDUFA11, CAPS, HECTD3, ZFP1, SGK2, SOX12, BTBD18, LRRCC1, PPP2R1B, CBR1, GPR75, RBM44, TOPAZ1, CRYZL1, RNF208, POR, PLCE1, MALT1, PLEKHG6, SAXO4, CEP170B, KCNN1, ARFGAP2, RIN1, ZNF318
